Paper: PMC13670543
Source: Rummagene, which extracts columns of genes from supplementary tables. Genes are given as human symbols even where the study used another organism, and not in the table's order.

Column: 12993_2026_343_MOESM5_ESM.xlsx-Test_sequence_by_cohort-Cohort
Genes (5): BAG6, C6orf47, CLIC1, GPANK1, PRB3
